Paper: PMC5975685
Source: Rummagene, which extracts columns of genes from supplementary tables. Genes are given as human symbols even where the study used another organism, and not in the table's order.

Column: 12984_2018_Article_389.nxml--NLI
Caption: Fifty-six individuals (**1**)  Patient descriptionL1C2T5C4T6C5T10T12C3L2
Genes (7): C3, CD6, CD1A, C2, C4A, CYRIB, C5
